Paper: PMC11826339
Gene lists read by software from the paper's tables and supplementary files (Rummagene). Names were converted to human gene symbols, whatever the organism studied; row order is not kept.

Column: supplement_table_bbaf056.xlsx-S4-Table_S4_The_gene_sets_represent_stromal_and_immune_signatures
Genes (1022): SEMA6C, NTNG2, WIF1, CSF2, ADAMTS17, CXCL6, COL5A2, ST14, TLL1, INHBB, CXCL8, COL4A5, NRG4, EGLN1, PRSS1, CCL23, PLXNC1, LTBP4, SERPINE2, FGF11, PLG, CSPG5, COL4A6, SFTA2, CXCL5, KNG1, CHADL, CLEC4F, WNT4, FASLG, PODN, S100A14, ELN, COL25A1, NTN3, INHA, GPC4, CRISPLD2, IL6, EGLN2, HAPLN4, MMP3, VWA7, VWA3A, CLEC9A, CST5, LAMC2, IL24, CTSG, TGM2, TNC, IL1RN, P3H2, SERPINB12, CLEC10A, IGFBP4, C1QTNF8, MUCL1, COL18A1, NYX, ADAMTS12, HTRA1, CXCL11, DMBT1, ADAM18, INTS6L, CLEC2L, ANXA6, NID1, PLXNB3, HMSD, SEMA3G, TIMP4, ADAMTS16, AMBP, ADAMTS18, EPGN, TGFB3, PPBP, SERPINB6, VWA5B1, CCL21, CELA3A, PLXDC1, ANXA11, SLIT2, SPON1, WNT10A, CLEC1A, F12, SERPINA12, FGF3, COL28A1, TNFSF4, INHBA, NPNT, PLAT, MUC22, NTN5, C1QL3, ASPN, ADAM29, ADAMTS4, ANGPTL5, FGG, PRELP, CLEC18B, OGFOD2, FMOD, ANXA2, VWC2, TNN, CLEC1B, CTSC, CLEC11A, PDGFB, ADAM8, ARTN, SEMA3A, ADAMTS20, THPO, EGFLAM, COL2A1, C1QTNF6, TGM6, LUM, ADAM22, CXCL10, NTN1, BRINP2, LGALS2, WNT2, AMELY, ADAMTSL4, TIMP1, ADAMTSL1, EDA, SEMA6D, HAPLN3, BMP15, CCL28, CRIPTO, SERPINA5, PF4V1, CCL7, FGF21, KAZALD1, BGLAP, GPC6, BGN, GDF2, SPARCL1, FBN1, EDIL3, CLEC4D, FLG, CLEC4C, DSPP, IL34, CPN2, FGF13, NELL1, COL5A3, MEGF6, SERPINI1, CTSW, COL9A2, EYS, COL12A1, SPON2, CCL17, CCN1, CST4, SERPINA1, PLAU, SEMA3F, NGLY1, FGF16, KITLG, GDF1, INSL3, ZP1, PIK3IP1, PODNL1, CELA2B, SFTPA1, IL23A, CBLN3, TIMP2, PLXNB1, NTNG1, FGF20, CLEC4A, CLEC7A, P4HA3, CCL4L2, FGF8, P3H1, HRNR, PARM1, MMP27, CTHRC1, LAMB3, CHAD, COL6A3, MFAP1, CTSE, COCH, MATN1, CTSK, REG1A, CRHBP, CLEC18A, CTSV, VEGFD, MMP21, MUC21, ITLN1, EMILIN1, S100B, IL11, EGLN3, AEBP1, ADAM17, TECTB, CTSA, CELA2A, VEGFB, PLOD1, S100P, LGALS3, PAPPA, FCN2, WFIKKN1, ADAMTS8, LGALS1, CTSO, WNT3A, MEGF8, TNR, MUC16, OTOL1, TINAGL1, AMBN, SERPINA6, MBL2, BMP2, CLEC2B, LGI4, OSM, NRTN, CSTB, EMID1, SERPINH1, TSKU, GPC3, LOXL4, MUC7, ITIH6, CFC1, S100G, HAPLN1, TGFB2, IL15, F9, ANGPTL2, PLOD2, IGFBP5, ANXA1, COL6A1, CCL5, IL10, IGFBP3, LEFTY2, LGALS9, C1QL4, FGB, SEMA3D, EFEMP2, VWCE, IGFBP7, ITLN2, RSPO1, ANGPTL6, P3H3, HHIP, LGALS13, FREM1, MGP, BMP1, BMPER, GPC5, LAMC1, MMP24, COL10A1, SEMA3C, ISM1, IL38, FGFBP2, MEP1A, FRZB, CTSL, SULF2, ADAM7, HPX, IGFBP6, VWA1, INS-IGF2, COL6A5, SRPX, ANXA7, GH1, HCFC2, WNT2B, SEMA6B, ANXA5, IL36RN, LGALS16, KCP, CSTA, CSPG4, WNT7B, TSPEAR, F10, PRSS12, CST9, ECM2, MEPE, SFRP1, LGI1, FREM2, SERPINB2, IFNA5, NRG2, CILP2, FN1, IFNA21, PRSS2, OVGP1, COMP, VWA5A, LAMA5, IL20, WNT8A, LTA, IFNA14, MMP25, PAPLN, C1QTNF1, CCL3, IL22, SFTPB, CCL25, CLEC4M, TCHH, INSL6, LAMB2, PLOD3, LGI3, ANXA10, ELFN1, PRG2, TCHHL1, CLCF1, BTC, MMP26, LAMB4, FGFBP1, FREM3, IL16, LGI2, MUC3A, ADIPOQ, MUC20, CTSF, CLEC19A, HMCN1, FGA, CBLN1, CXCL1, OPTC, SDC3, VEGFC, LEFTY1, SDC4, MATN4, C1QTNF9B, LAMA2, COLEC10, COL24A1, SERPINA11, IL4, ADAMTSL2, FGF19, NTF3, MFAP2, FGL1, SERPINB3, CXCL12, F13B, LAMC3, S100A8, INSL5, PLXNA4, SERPINA3, CCL1, F7, LGALS9C, CST3, GDF5, C1QA, WNT3, NELL2, BMP8B, MMP1, SERPINB10, ANGPTL4, ADAM15, PZP, ELSPBP1, WNT6, GPC2, ADAM11, CHRD, NID2, ESM1, IFNK, GDF15, CELA1, ZPLD1, COL4A2, SERPINA9, EPO, ZP3, IL19, COL5A1, COLQ, COL9A3, TNFSF14, CTSZ, WNT5A, NGF, WNT8B, SCUBE2, SERPINF1, CLEC3A, MMP12, COL26A1, THSD4, MMP17, POMZP3, CTSD, FGF6, ADAMTS14, LGALS9B, SVEP1, NDNF, ANGPT4, IMPG2, HAPLN2, SDC2, FBLN2, ADAMTS19, WNT5B, MMP14, HYAL3, MMRN1, IL9, HTRA4, CST6, CCL26, CSH2, REG3G, ADAM28, BSPH1, SFRP2, MUC13, FCN1, CXCL3, PRG3, EBI3, CRNN, SERPINC1, CD109, MUC15, CXCL2, P4HA2, ZFP91, ADAMTS10, BDNF, TNFSF8, VEGFA, OGN, CST9L, TINAG, BMP6, EGFL6, CRLF3, ANXA13, SEMA4C, SEMA4A, ANGPTL7, FGF1, FBLN5, ANXA8, IL3, EPYC, CLEC4G, IFNA8, MMRN2, LRG1, CSHL1, IFNA10, MUC4, ADAMTS6, OGFOD1, TPO, FGF14, CTSS, CCN2, EGFL8, SMOC2, ADAM2, F13A1, SERPINA2, IL36A, IFNB1, COL11A2, FBLN1, CBLN4, LGALS14, ADAMTS2, COL16A1, C1QTNF9, CRELD2, NTN4, COL1A1, S100Z, LGALS7, VWC2L, RELN, THBS4, EMILIN2, LTB, FAM20C, ANGPTL1, MASP2, EMILIN3, CCL8, WNT11, BCAN, ITIH5, C17orf58, PDGFC, C1QTNF3, SEMA3B, SERPINB7, IFNW1, ZP4, COL27A1, FBN2, COLEC12, BMP7, BMP10, MASP1, ADAM12, S100A2, CELA3B, ADAM30, SRGN, BRINP3, TNXB, FBLN7, MMP7, PRL, CCL14, SPOCK1, CSH1, SERPINB11, CCL16, WNT9B, CXCL13, REG1B, LMAN1, FNDC8, SFTPC, CCL22, VTN, VWF, MMP11, RSPO2, MUC2, MMP2, CLEC17A, TMPRSS15, PDGFD, CCL3L3, CILP, CRLF1, NCAN, LIF, ANXA4, S100A11, IBSP, OIT3, PCSK5, MMP13, TIMP3, GDF11, RSPO4, IFNA7, CSF1, HGF, SEMA5B, AGRN, IL37, MEGF10, IL1B, C1QL1, TNFSF18, SPARC, OTOG, C1QB, MMP19, DMP1, TNFSF15, COL22A1, IGFBP2, EGFL7, ADAM10, REG4, PXDN, LOXL1, TGFA, SERPINB4, SFTPA2, SULF1, IL25, COL11A1, VWA5B2, CCL2, FGF5, RPTN, SERPINA4, FBN3, KERA, ANXA3, CHRDL1, COL15A1, SEMA5A, IFNA17, CX3CL1, CLEC2D, COL7A1, HRG, TNFSF9, TGM1, LGALS8, IFNA16, SEMA6A, SERPINB13, EMCN, SPAM1, SERPIND1, SEMA7A, MMP20, IL1A, HTRA3, EFEMP1, FGF22, SERPING1, ADAMTS15, SDC1, COL9A1, MUC12, MEP1B, OPRPN, HBEGF, SEMA4D, CST11, CBLN2, COL14A1, P4HA1, MUC5B, CXCL9, IFNA1, MFAP3, PLXNA1, CCL4, CLEC12B, MFAP5, LTBP2, ADAM32, THBS1, HPSE, SLIT1, COL4A4, LPA, COL20A1, FRAS1, PXDNL, HYAL4, FAM20A, ECM1, SEMA4B, RSPO3, S100A16, PF4, IGFBP1, SMOC1, FLG2, NODAL, EREG, ADAM9, INHBE, SERPINA7, TECTA, THBS2, IL36G, TLL2, CCL19, PI3, COL1A2, GLDN, IL5, A2M, MUC1, CCN5, TNFAIP6, MMP23B, C1QTNF4, SRPX2, SCUBE1, AGT, WNT16, SERPINB9, FAM20B, S100A6, PCOLCE2, TGFB1, ZP2, ADAMDEC1, POSTN, COL23A1, THBS3, WFIKKN2, SHH, PRSS3, FGF7, IFNA4, USH2A, ITIH4, ITIH1, IL7, ADAMTS13, PSPN, WNT7A, IL36B, FGFBP3, EGF, SNED1, VCAN, FSTL3, FNDC7, F2, C1QL2, CST8, SPP1, CCL11, S100A5, MATN2, ANXA9, HPSE2, CLEC2A, IL17B, IL12B, ADAM20, LAMA4, VWA2, FST, SERPINB1, IGF1, MMP15, DPT, XCL1, CD209, ADAMTS7, COL4A3, ADAM19, ADAMTSL5, CLEC12A, FSTL1, IGFALS, ABI3BP, CCN3, CCL18, SFTPD, S100A4, GDF7, C1QTNF7, ANOS1, SERPINB5, AMELX, IL17A, MUC17, MUC5AC, SERPINF2, ACAN, TNFSF13, TNFSF11, INS, HMCN2, PAPPA2, BMP3, PCSK6, CTSH, CST1, CRELD1, P4HTM, VWA3B, FNDC1, MFGE8, CTSB, PDGFA, GDF3, ANXA8L1, ADAM21, S100A13, TNFSF10, MMP16, COL17A1, CHRDL2, IL17F, PTN, LOXL3, ADAM33, ADAMTSL3, KY, SPOCK2, S100A3, MUC19, COL8A2, MST1, TGM4, GAS6, SBSPON, COL3A1, HYAL2, CFC1B, ADAMTS1, SLPI, PLXND1, ITIH2, TNFSF13B, CCL24, CCL15, IL13, SERPINA10, FGF2, HYAL1, HCFC1, IHH, CST2, SERPINI2, IL18, CNTF, BMP4, MEGF9, LOXL2, REG3A, ELFN2, NRG3, COL19A1, CLEC6A, IGF2, IFNA13, S100A1, PAMR1, COL8A1, FGF12, LGALSL, TGFBI, C1QC, VIT, OMD, CCBE1, FGF10, GREM1, PGF, ITIH3, GDNF, FLT3LG, SEMA4F, SERPINE1, TGM7, ASTL, HABP2, TGM3, MFAP4, XCL2, SLIT3, CCN4, FGF18, IGFBPL1, S100A10, SPOCK3, IMPG1, CLEC14A, CXCL14, SEMA4G, NTF4, IGSF10, CST7, MEGF11, GDF9, BMP5, C1QTNF2, AMH, LGALS4, VWDE, CTF1, WNT9A, CLC, FGF9, MATN3, FGF23, HSPG2, MXRA5, MUC6, IFNG, CPAMD8, CLEC3B, HGFAC, SCUBE3, IFNE, MMP9, CDCP2, IL12A, INTS14, S100A9, S100A12, COLEC11, LGALS12, CLEC4E, LAMB1, MMP8, IFNA2, MMP28, PCOLCE, IFNA6, LTBP1, SEMA3E, IL26, DCN, LTBP3, LMAN1L, COL21A1, CCL27, IL17C, BMP8A, FGF4, LAMA3, PLXDC2, S100A7A, CLEC5A, NRG1, PLXNB2, COL13A1, SFRP5, C1QTNF5, TNF, GPC1, DHH, ANGPTL3, ISM2, FCN3, AREG, ANGPT2, S100A7, LOX, PLXNA3, LEP, COL6A6, GRIFIN, IL17D, ADAMTS3, PLXNA2, MMP10, FGL2, GH2, IL2, COL4A1, ADAM23, WNT1, TGM5, CSTL1, CSF3, SFRP4, CRIM1, GDF6, CCL20, TNFSF12, GDF10, ELANE, CLEC18C, ANGPT1, CCN6, A2ML1, CRISPLD1, SERPINE3, WNT10B, MSTN, PRG4, SERPINB8, ADAMTS5, INHBC, LAMA1, COL6A2, MDK, FGF17, CCL13, ADAMTS9

Column: supplement_table_bbaf056.xlsx-S4-Unnamed_1
Genes (90): PLAUR, SNAI1, FSTL1, ERG, NR2F1, ECM1, COL1A2, FBLN2, DAB2, BGN, ENC1, COL3A1, HIF1A, CTSB, WNT5A, HTRA1, PPIC, MCM7, DCK, ACTA2, TGFBR3, CCN2, MKI67, MYL9, ORC6, FGF8, FBLN5, FN1, PCOLCE, TUBA1A, SDC1, WNT2, FBN1, LEF1, CAMK2N1, CXCL6, VIM, ITGAV, OLFM1, SERPINH1, TIMP1, PDGFRA, MMP14, RBL1, GSC, ENOPH1, SPOCK1, ODC1, GAS1, TAGLN, SDCBP, DDR2, CDH2, HMMR, COL1A1, HEY2, CDH11, IGFBP4, EPB41L5, CD44, MMP2, PTX3, TUBB3, MMP1, BRCA1, WNT16, FAP, CENPA, HEY1, RGS4, HAS2, EFNA1, S100A4, LOXL2, ANLN, MCM3, PRRX1, TMEM100, VCAN, NT5E, POSTN, COL4A1, LUM, COL5A2, TNC, TGFBR1, TWIST1, FOXC2, PLK4, COL6A2

Column: supplement_table_bbaf056.xlsx-S4-Unnamed_2
Genes (118): ARHGAP25, IL2RG, GIMAP5, PARVG, ITK, MS4A1, GPR18, ICOS, MPEG1, NCKAP1L, DOK2, LAX1, KLRK1, CD3E, ITM2C, DOCK11, PIK3CD, KLHL6, PLAC8, CCL5, ACAP1, ARHGAP30, CCR2, GIMAP4, LY9, SIRPG, EVI2B, GLYR1, PAX5, IL7R, LCP2, LCK, SASH3, CORO1A, CLEC2D, CD40, IL16, SLAMF1, CD48, SELL, LAT, NCF4, MFNG, SELPLG, SIT1, GPSM3, ARHGAP15, ARHGAP9, XCL1, IL10RA, CFHR1, HCST, CD247, F5, CD53, PLEK, CD27, TBC1D10C, STK10, SPNS1, MZB1, IRF4, FCRL3, CST7, TBX21, THEMIS2, GIMAP6, CD28, GZMK, GIMAP7, DOCK2, TIGIT, P2RY8, FCRL5, KLRD1, PTPRCAP, TARP, CD86, PRKCB, CFH, PVRIG, IKZF1, TRAT1, PTPRC, STAT4, XCL2, PRKCQ, CD6, MS4A6A, VAMP5, SH2D1A, INPP5D, GPR171, LPXN, TNFRSF4, CSF2RB, NLRC3, FYB1, TRAF3IP3, CCR7, CYBB, SLAMF6, MAL, CD8A, IFFO1, RIPOR2, CD38, IL2RB, TCL1A, CD2, CD52, ITGA4, PAG1, LILRB1, CD3G, CD79A, CD3D, HCLS1

Column: supplement_table_bbaf056.xlsx-S4-Unnamed_3
Genes (20): PTGES2, GPSM3, IL18BP, CCR2, PTGER2, FERMT3, ITGAL, CD2, CD14, FCGR2B, IL4R, PARVG, S100A9, FCGR3A, FCGR2A, CXCR4, ITGAM, PSAP, S100A8, CD86
